Source: Rummagene, which extracts columns of genes from supplementary tables. Genes are given as human symbols even where the study used another organism, and not in the table's order.

Genes (1059): XRCC3, MYBL2, RAB39A, HASPIN, MPO, ODC1, CCT2, NBL1, FSBP, VARS1, SLAMF8, FIGNL1, HSPA1A, MNS1, PSMB3, MAD2L2, MTBP, PODXL, TMEM201, MDC1, CCNF, NXT1, RAD51AP1, MASTL, C1orf21, CENPU, RIOX1, COQ3, KCNG1, ZNF670, NETO2, SCD, MSH6, DNA2, ESCO2, BOLA3, DCTPP1, RFC4, MCM8, CDC45, WDHD1, TIMM10, SPRY2, CCDC15, KNSTRN, CACYBP, PDSS1, STC2, NRSN2, HMGN2, MCM4, SLCO4C1, H4C13, MRPS2, ATAD5, GPT2, PEMT, LRP8, TPX2, TXNDC17, CEP55, FADS2, GNA11, PSMG1, HSPA9, MBOAT2, SDF2L1, SNRPC, HEG1, ZGRF1, TMEM109, KIFC1, CETN2, RAD51, HMGN5, GMNN, CRISPLD1, SNRNP25, BIRC5, DDN, SRSF1, POLR3K, CALR, PDAP1, SEPTIN11, TYMS, TEDC2, POLE2, TEX30, POMP, TRIB3, DCBLD2, FSCN1, IARS1, ATP5MF, PWP2, RCC1, HIP1R, CMSS1, PIGW, CNKSR2, TRIP13, MRPL17, MMD, POGLUT3, HMGB3, TUBA4A, BCAT1, PRKCQ, H2AC14, C5orf34, ITGB3BP, NT5DC2, USP51, CD276, PPIB, CDK5R1, HNRNPA2B1, GEMIN4, CCDC150, DNAJC9, MELTF, CDHR1, SGMS2, EIF5A, YWHAQ, SLC7A2, PPP1R16B, ORC1, POLA1, TERT, EIF4EBP1, SLC29A2, MRPL20, RAD54B, HTRA3, H2AZ1, FAAP24, JPT2, ABCA2, DLG5, LRRC45, GRWD1, ATAD3A, TFAM, CCDC138, NOLC1, NUCLEOLIN, CCDC117, ACTL6A, ARHGAP11A, CCNE1, H4C1, NUP188, TUBB6, KIF14, TCF19, LRWD1, SIRT6, MLH1, PLD6, HSPB1, ASPM, DIAPH3, DERL3, H3C1, RUMY3, RUMY1, GAR1, NUDT21, RANGAP1, HNRNPR, WWC1, PARPBP, CDC25B, EEF1AKMT1, RRS1, HSD11B1, POC1A, CENPE, CCNE2, ALG14, SPATS2L, GALK1, ACY1, KIF18A, MTSS2, ACOT7, PLXNA1, HIGD1A, SEPHS1, CDC6, BCL2L12, TCOF1, CKAP5, ETV5, H2BC5, NTHL1, GTF3C5, LMNB1, PAQR4, NAE1, H2BC15, PRMT1, INPP5J, HNRNPAB, EPOP, H4C12, WDR62, H3C2, ESPL1, KATNB1, RBL1, MAP7, NHP2, SLC37A4, E2F7, PCNA, EBNA1BP2, AKR1B1, C21orf58, LRRC20, SLC25A1, AURKA, NUDT1, SLCO4A1, CENPH, SRM, GLRX5, BAG2, MRPL12, H1-2, CDCA3, MTFP1, CXCL8, TOMM40, DTYMK, PMP22, CHEK1, FIRRM, TSPYL2, H3C10, FERMT1, SLC25A4, CENPP, DEK, GINS2, H4C2, USP31, TMEM97, CHST4, SFXN1, CSPG4, DEPDC1B, SAAL1, H2BC12, IDI1, YES1, KIFBP, H4C4, CHAC2, ZWINT, MCM2, TICRR, PSMA3, TIMELESS, CHAF1B, ORC6, LONP1, POLR1G, BATF3, SORCS2, PSMC3IP, WDR76, GAL, MCM7, NEDD4, RHOF, SHCBP1, HROB, PA2G4, CDR2L, MAP3K6, TSPAN4, CDK2AP1, SPRY4, PARP2, RPL22L1, RBBP8, CCDC34, ERH, MTHFD1, SNRPB, NANOS1, FAM135B, ONECUT2, BLM, MIF, H2AX, HPRT1, FANCI, CDCA5, KCTD15, APBA2, LSM4, WDR18, DNAJA4, CDK2, HSPE1, NCAPH, RACGAP1, FANCD2, ATP6V0E2, NUP37, H1-5, BRCA2, NUTF2, SLC19A2, NUP107, SPDL1, TPRKB, UNG, CCDC167, GALE, MYO1B, H2BC26, MT1G, NEMP1, PGAM1, TEDC1, CSE1L, PTRH1, HIRIP3, EEF1AKMT4, TUBB, ZNF695, FICD, CD320, EME1, TIMM50, TULP3, RFWD3, LIN9, POLR2I, DOHH, MTHFD2, MIS18A, CENPX, SURF4, MANF, CLN6, MCM3, GAS6, DNAJB1, BCAR1, ARPC5L, RRP9, CDC25A, PRDM8, SDC4, COMTD1, GARS1, OXCT1, RAD1, TIPIN, CDCA4, FUT7, IFRD2, KIF18B, KIF22, SHMT1, CDR2, PSMC3, NME1, KIFC3, PNO1, IPO4, NCAPG2, GYPC, PKMYT1, ADRM1, CDK1, RAD54L, EZR, CENPK, FBF1, DGCR8, TREM1, CENPL, SETMAR, ACSL3, TCEAL3, SAE1, ECE1, L2HGDH, PLK1, PGAM5, TRPV1, SLC4A11, POLE3, MMAB, MYO19, ETS1, BUB1B, MSH2, GPSM2, NUDT8, RFC3, ZNF519, EPHB4, BRIP1, HPSE, ANP32E, GMPPB, SLC7A1, CABLES2, ATP8B2, XRCC2, POLQ, ENDOD1, TSR1, SKA3, NECTIN2, PRC1, ALOX12, DEPDC1, SPAG5, WDR90, PRIM1, PCLAF, TMEM233, KPNA2, HMMR, ANKS6, GRB10, HMX2, H3C7, G0S2, MRPL13, H2BC7, GAMT, TUBB4B, NCAPH2, DYRK3, RRM2, TRIM7, H2BC13, SLC35F1, CENPW, PIF1, SELENOI, SACK1G, MS4A3, IQCC, EBP, RUMY2, PROCR, PIM1, H2BC8, CKAP2L, GINS4, TUBA1B, RPA1, KAZN, CENPA, CIP2A, KIF15, H3C13, MT-ND6, LMNB2, GPRIN1, NPM3, SNRPD1, PODXL2, HYAL2, POLR3G, MCM6, CCND3, ABCB4, PGAP4, NUFIP1, SLF1, E2F8, TAGLN2, POP7, ZNF331, AK4, CDCA2, COCH, PI4K2B, NUP155, GDAP1, RPA3, PDIA5, TUBA1C, MYBL1, FABP5, HSPA14, RUVBL2, PELO, C12orf75, TMEM106C, RTTN, ZNF829, CCT7, HMGB1, CDC20, CCNA2, USP54, ISYNA1, NDUFS6, ANKRD13B, JPT1, KNTC1, MEIOC, NRIP3, MMS22L, H2BC17, KIF4A, H2BC21, GALNT12, SMC1A, BTG3, NDUFB6, C4orf46, FAM81A, ZNRF3, SNRPF, SIVA1, SPC25, FAM161A, MEX3A, RAD18, RPL39L, HSPA8, PHGDH, ULBP3, ZNF114, SLC39A8, CDC25C, AFDN, PGRMC1, POLD2, YWHAH, SPC24, BRCA1, DNAJB5, UHRF1, NUP35, AARS1, H4C11, TFDP1, HELLS, NDUFS5, NDC80, SSRP1, POLA2, RANBP1, CKS2, CHRNA5, EIF5B, B3GALNT1, EXO1, NLE1, RHEX, NUP205, H3C12, CDKN3, TMEM237, S1PR3, LAS1L, MLC1, NEFH, PPIL1, MYO10, UBR7, IGFBP4, BAG3, DCLRE1B, SPINDOC, FOXRED2, H4C3, AHSA1, GLO1, B4GALT2, ST14, FAIM, PIMREG, H2AC4, NEK2, FOXRED1, PHF19, ALYREF, ITGB5, ZMYND19, SIGMAR1, H2AC11, HYOU1, FADS1, DNMT1, PPP1R14B, DHRS11, PUS7, H2AC16, ZNF483, SELENOW, TARS1, CBS, ETV4, DDX21, GNPNAT1, SACK1D, SLC7A5, PLK4, BRIX1, DBN1, H4C9, SH3PXD2B, ZWILCH, FBXW10B, ECT2, MRTO4, GTSE1, RBM38, VCAN, RAD51C, H2AC13, C8orf33, CCT5, DLGAP5, H2BC14, SLC19A1, MARS1, ACVRL1, H2AC15, MZT1, H2BC4, FANCC, FOSL1, NUDT15, FASN, CDC14B, ALDH1L2, NDC1, UBE2C, MOCOS, PDIA6, PRDX4, TYRO3, TROAP, ABHD17C, VDAC1, H1-1, TCP1, CLSPN, SMYD5, CFAP20, ARG2, FBXO21, FANCG, NR2C2AP, LCLAT1, P2RY1, H1-3, RPP25, CCDC137, MARCKSL1, PINX1, IFT25, H3C11, EMC9, UBE2S, YARS1, MEX3D, TNF, MTFR2, PDE7B, H2BC18, H4C5, SUV39H2, POLD3, LY6E, MATK, CCDC124, PHB1, PRDX1, MRPS12, NUF2, MSANTD3, MPHOSPH6, ATP5MC1, SAPCD2, HSPA4L, BEX1, MT-ND4L, CENPV, APOL4, RUMY4, SPATA33, POLR1F, FAM111B, COXFA4L2, ELOC, AGMAT, SLC43A3, STK17A, E2F2, NAP1L5, DUSP5, SMC2, TLNRD1, PYCR1, BUB1, CHCHD6, NRM, PGBD5, ADAMTS1, PPIH, PSMB2, AGFG2, CCNB1, RNF26, STMN1, STOML2, PHLPP2, C1orf159, CENPN, EPDR1, PTPN3, H2BC11, IPO11, GINS3, RUVBL1, PSME3, PRPS2, SPAG1, WRAP53, HMGB2, PASK, MIX23, HACD3, SLIRP, PSRC1, IQGAP3, SLC39A14, GRPEL2, DNAAF5, PYCR3, CENPI, SKA1, UCHL5, MTCH2, GSTCD, POLD1, ZNF530, CENPM, ICMT, UQCC2, ASF1B, TIMM21, STIP1, CENPO, MCM5, PSMD2, HSP90AB1, DSCC1, OIP5, HAUS5, OSM, ITPR3, CENPS, DLX1, POLE, TTF2, RHNO1, FARSA, B3GLCT, CKAP4, PAFAH1B3, ITPRIPL1, PRPS1, NDUFAB1, INCENP, DHFR, AMOTL1, SPR, DNMT3B, THOP1, NEIL3, PRTN3, GPR84, NDUFA6, CDK2AP2, GPR180, LSM3, PAICS, TIMM8A, CENPQ, ELOVL6, TEAD4, FOXM1, CHTF18, AIFM2, SH2D4A, CHCHD7, PCDHGA11, USP1, CYCS, PRELID1, DDIAS, CDC7, FUOM, FBXO5, BEND3, SLC38A1, ZNF850, ELAVL1, LRRCC1, C1QBP, TRPA1, GGH, EZH2, POP1, PSMD14, DHCR7, CAMSAP2, MAGOHB, CHCHD4, BORA, ANKRD9, CCL2, MYDGF, RRP7A, RAC3, GPC1, FAM124A, C9orf40, KCNS3, SLC38A5, NCS1, CDT1, FANCB, NECTIN1, ASIC1, HAUS8, LIG1, SKP2, TEAD3, SNRPG, VCP, BOP1, HPDL, HSP90AA1, WEE1, CEP78, EXOSC8, PIR, CCDC86, GCSH, MAK16, WT1, MT-ATP8, RIBC2, PSMD11, GATA2, TRAIP, SLBP, E2F1, C1orf198, XRCC6, CBX2, GCAT, STIL, AURKB, BMP8B, CENPF, FAM184A, ARHGEF39, DDX11, ZNF239, PTTG1, TRAF2, TACO1, ASAP2, BMAL2, AUNIP, CDCA7L, PDIA4, H2AC8, MFGE8, RFC5, DTL, PNPLA1, KIF2C, THOC3, NDUFAF2, DSN1, TK1, CKS1B, GADD45GIP1, KIF20B, APOO, TFRC, NCAPG, DPP3, TOMM5, ARHGAP23, GOT1, DLAT, SLC1A5, H4C8, KIF20A, RAN, UTP20, DBF4, CHAF1A, DNAJA1, GINS1, H2AC12, TP73, HSPH1, ACAT2, PDIA3, TTK, NIP7, APBB2, CIT, CTNNAL1, EBF3, GEMIN5, INAVA, MELK, PXMP2, XBP1, NOC4L, ZNF367, CCT6A, ALDH18A1, TELO2, FANCA, TUBG1, MT1E, NASP, ATAD2, NAA50, KHSRP, KIF24, OXCT2, PACSIN3, ANLN, GOLM1, HSPBP1, OAF, NSD2, RBBP7, COL27A1, UBE2T, DPH2, CDCA8, PSAT1, SAMD1, APOBEC3B, CCDC77, CCNB2, ERCC6L, RFLNB, FDPS, SASS6, RRM1, PFKM, SLC35D4, JADE3, DARS2, NET1, FBXO43, HSP90B1, RECQL4, TOPBP1, HSPA5, SLC35B1, TOP2A, MVK, MCM10, RBFOX2, UQCRQ, ANKH, IFT56, HSPD1, STON1, EMILIN1, KCNK5, ABCF2, CEP72, TIMCC, ILF2, RFC2, MKI67, TOE1, SUV39H1, FKBP4, KIF23, EPB41L4B, PFAS, TRAF4, TMPO, DHRS13, FEN1, LAPTM4B, DONSON, DHCR24, HMGCS1, LSM5, RMI2, EXOSC9, KIF11, HAUS2, H2AC21, LYAR, ISOC2, LRR1, NCAPD3, SLC20A1, HAT1, VAT1L, SGO1, NEXN, CABLES1, EEF1E1, ZNF280B, SGO2, RRP36, LRRC34, DYNC2I2, NIBAN1, INSIG1, PKN3, MAD2L1, PSMD1, TEX15, SLC2A3, FBXL19, ZNF273, SNRNP40, SLC25A10, UTP15, PBK, KCNS1, PRR11, PPP1R27, NUDC, DUT, LZTS1, SLC16A1, TONSL, LDHA, LRRC59, HJURP, CRELD2, KNL1
Column: mmc3.xlsx-Gene_lists-Unnamed_35

Genes (306): KIF15, PIMREG, E2F1, KIF14, KIF4A, H4C9, BIRC5, ZNF286A, TOP2A, PSMC3IP, NDUFAF2, NET1, GDAP1, FAM111B, MCM4, NETO2, RPL22L1, DSC2, RANBP1, FANCG, CTNNAL1, BUB1B, TIMM8A, KIF2C, ENDOD1, CISH, SPC24, TIPIN, ESCO2, MCM7, ITPR3, H2AC13, MCM3, FABP5, PTP4A3, ONECUT2, HSPE1, FAM124A, TIMELESS, FAM161A, CDC25A, CCDC78, DTL, CCNE2, HASPIN, SKA1, PYCR3, H3C7, ESPL1, L2HGDH, MT1G, KIFC1, SKA3, PLK4, TICRR, MPZL1, TERT, MCM6, HSPA5, ZWILCH, ERCC6L, HJURP, APOL4, BEND3, GNPNAT1, MELK, GINS4, CHAC2, CHAF1A, ZNF367, EXO1, SLCO4A1, AFDN, RAD51, ACSM3, CDK1, GGH, CIT, UBE2C, H3C1, UNG, H2AC12, GCAT, FIGNL1, RAD51AP1, TUBB, SGO1, H4C13, TONSL, H3C12, HELLS, GCSH, XBP1, DDX11, ORC1, TMEM106C, XRCC2, SAPCD2, UBE2T, SLC39A8, CENPA, RAD54B, LIG1, KIF11, SHCBP1, BRCA1, AGMAT, RAD54L, CDCA7L, PDSS1, WWC1, H2BC11, CLSPN, SDF2L1, PIGW, CDC45, RUMY2, ZWINT, H4C11, TMEM237, MIF, EPHB4, MEX3A, C1orf198, RHOBTB1, CCNA2, POLE2, PODXL2, NCAPH, GATA2, WDR76, CCDC34, HYAL2, MCM10, ANKRD13B, NCAPG, MRPL12, H1-5, MTFR2, ST14, TRIM16, SUV39H2, MMAB, BRIP1, CDKN3, CHEK1, INPP5J, RNF144A, SPC25, POGLUT3, MCM2, DDIAS, H2AC14, STIL, H2AC16, GAR1, CABLES2, H2BC18, HROB, CENPE, H2BC14, SPDL1, FZD3, PSTPIP2, FIRRM, PIM1, ARRDC4, PWP2, RUMY4, HMMR, MYBL2, FAM81A, FKBP4, UHRF1, H2AC4, CEP55, DHCR24, MANF, E2F2, BLM, KIF23, HSPA8, DHCR7, TEX15, GINS2, CGREF1, MYBL1, GPT2, TRIP13, FERMT1, CDC20, DEPDC1B, H2BC13, CENPW, DLGAP5, FADS2, OIP5, CCNE1, ATAD5, SOCS3, TEDC2, FANCI, ADAMTS14, CDCA3, H3C2, GINS3, NEXN, STON1, GALNT12, SACK1D, CKAP2L, CDCA2, TYMS, CDC6, RECQL4, GAS6, SLC38A5, C1orf21, DEPDC1, SLC7A2, CABLES1, FOXM1, CHAF1B, B4GALT2, SVIL, PYCR1, NME1, E2F7, FBXO21, CENPO, FSBP, PASK, CENPI, KIF20A, WDR90, CCNB1, RRM2, ASF1B, H3C13, STMN1, DIAPH3, CCNF, PBK, H2AX, CCDC86, WDHD1, PPFIA3, DERL3, PLXNA1, ETV4, CALR, PINX1, PGAP4, XRCC3, THOP1, ATAD3A, SPAG5, HSD11B1, TMEM97, H4C4, MCM5, TCF19, H4C1, HPDL, GINS1, FEN1, PAICS, PRTN3, PMP22, NDC80, C21orf58, HSP90AA1, POLA2, NR2C2AP, RFC2, ALDH18A1, SH2D4A, MAD2L1, PSAT1, LRP8, AURKB, E2F8, SUV39H1, TPX2, CDCA5, RFC3, DSCC1, DLG5, ITPRIPL1, SLC29A2, KIF18B, H2AZ1, EEF1AKMT4, NUF2, SV2B, PAQR4, TTK, SCD, TK1, CDCA8, PLK1, CCDC167, PKMYT1, CENPU, TFRC, CENPM
Column: mmc3.xlsx-Gene_lists-Unnamed_37

Genes (107): BCL3, LEPR, MOB3B, YPEL3, COL7A1, SERTAD1, MMP19, VPS9D1, ADGRD1, GCNT2, B3GALT4, ZNF461, TSC22D3, ARC, MAP1LC3A, ADAM28, CLIP2, KIT, AZIN2, CCDC30, SYT17, FCGR2B, DNASE2, SRD5A1, PLXDC2, CAPS, ACSS3, CRISPLD2, LRRC25, ZNF862, TCP11L2, CD82, CYTH4, HOXA3, SLC2A14, TLR8, CHN2, C1QTNF6, TXK, SERPINF1, CCDC154, ABTB1, PLD2, ADCY4, LFNG, ABCA7, DDIT4, SLC24A4, PLCL1, GPNMB, RASD1, ZC3H6, HMOX1, ZBTB20, PPP2R5B, IGFLR1, DACT3, SGK1, GADD45G, BMF, MAP3K12, LGALS2, ZNF396, ZNF665, IL10RB, GSDMB, HLA-F, RHOC, SIGLEC6, BRICD5, KLF2, ITGAX, NLRP1, SLFN5, DORIP1, RENBP, MAP3K7CL, DPEP2, LRRC39, AMY2B, DNAJB2, FOSB, SYCP2, SLC9A1, APBB3, ALOX5, ENDOV, CCDC149, DNASE1, ZMAT1, RASA4B, ABHD4, TLR5, TESK1, ADAMDEC1, SMAD7, GADD45B, CIROZ, PNPLA7, MEFV, THBD, ZNF536, FCGR2C, MARCHF1, VNN1, PATL2, GABARAPL1
Column: mmc3.xlsx-Gene_lists-Unnamed_39

Genes (89): ZC3H6, MAP3K12, ZMAT1, RASA4B, ZNF396, SMAD7, LRRC39, SYT17, ALOX5, SERTAD1, MARCHF1, GADD45B, ACSS3, ADAMDEC1, AZIN2, CIROZ, DACT3, ZNF461, DNAJB2, TLR8, SGK1, VNN1, LGALS2, DNASE2, LEPR, SLC2A14, TXK, ZBTB20, RASD1, PNPLA7, COL7A1, VPS9D1, CLIP2, LRRC25, CHN2, ABTB1, KIT, PPP2R5B, CCDC149, SYCP2, SRD5A1, RENBP, ADAM28, CCDC30, ABHD4, C1QTNF6, SLFN5, DPEP2, ITGAX, YPEL3, HMOX1, PLD2, PATL2, HOXA3, APBB3, B3GALT4, CYTH4, ABCA7, ZNF862, FCGR2C, MAP3K7CL, PLXDC2, NLRP1, SLC24A4, ARC, MMP19, TCP11L2, GSDMB, CAPS, PLCL1, GABARAPL1, ADGRD1, SERPINF1, DORIP1, HLA-F, MEFV, TLR5, FCGR2B, RHOC, GPNMB, DNASE1, BMF, GADD45G, DDIT4, BCL3, AMY2B, ADCY4, IGFLR1, MAP1LC3A
Column: mmc3.xlsx-Gene_lists-Unnamed_41

Genes (287): MYBL2, GINS1, OIP5, ATAD5, CHAF1A, GDAP1, RUMY4, CENPI, SLC7A2, RRM2, UHRF1, KIF14, AGMAT, GALNT12, MRPL12, FAM161A, KIF23, PYCR1, EEF1AKMT4, TOP2A, ORC1, ERCC6L, PODXL2, CCNE1, HROB, CABLES1, PMP22, RFC2, FAM111B, GGH, MCM5, H2AC13, WDR76, TERT, ANKRD13B, CDC45, CHAF1B, H2BC18, NDUFAF2, C1orf21, PLXNA1, B4GALT2, CENPA, ZWILCH, TUBB, RAD54B, SPC24, ONECUT2, UBE2C, SUV39H1, GCAT, STMN1, SKA1, DEPDC1B, SPC25, SHCBP1, DLG5, GINS2, TEX15, TONSL, H1-5, FAM124A, PLK4, SCD, RAD51, NUF2, WDR90, CEP55, CDCA8, TMEM97, FERMT1, CDKN3, H4C4, TIPIN, GAS6, HSP90AA1, SGO1, DTL, H2BC11, SDF2L1, CABLES2, HSD11B1, MELK, APOL4, BLM, PGAP4, MCM6, CENPM, HYAL2, FKBP4, EPHB4, ST14, H3C1, FIGNL1, H3C12, E2F8, XBP1, HELLS, SLCO4A1, LIG1, H2BC13, DDX11, L2HGDH, CDCA7L, DLGAP5, CCNB1, FBXO21, CDC25A, CCNA2, CDC6, CCDC34, RPL22L1, H2AX, UNG, MCM10, H4C1, TK1, FAM81A, LRP8, H2AC12, MYBL1, E2F7, INPP5J, H4C11, PASK, RANBP1, BIRC5, H2AC16, RAD51AP1, ETV4, RFC3, MAD2L1, FANCI, THOP1, PSAT1, TRIP13, ALDH18A1, BRIP1, TPX2, SLC29A2, ZWINT, BEND3, RAD54L, PAICS, POLA2, KIF15, MT1G, CENPW, SLC38A5, E2F1, STIL, GINS4, BRCA1, HSPA5, CCNF, CENPO, CHEK1, C21orf58, ASF1B, SACK1D, MTFR2, CENPE, MMAB, GATA2, KIF4A, CDCA3, CIT, EXO1, CALR, PIGW, TFRC, GAR1, H2BC14, PIMREG, HSPA8, TEDC2, CDCA5, FABP5, NCAPG, WWC1, CCDC167, CDCA2, PINX1, PSMC3IP, FOXM1, TICRR, MANF, SKA3, TMEM237, TIMELESS, RUMY2, H2AC14, TMEM106C, MIF, DSCC1, H4C13, FADS2, DHCR24, TCF19, CTNNAL1, DERL3, NET1, SLC39A8, H3C7, SAPCD2, ITPRIPL1, PLK1, FIRRM, MCM2, CCNE2, SH2D4A, HSPE1, H3C13, MCM7, ENDOD1, XRCC3, GCSH, ESPL1, H3C2, HASPIN, UBE2T, ATAD3A, SPDL1, TIMM8A, CDK1, TTK, DDIAS, GPT2, MCM3, DHCR7, NCAPH, XRCC2, ZNF367, KIF18B, CDC20, MEX3A, POGLUT3, FSBP, GINS3, PDSS1, PBK, PAQR4, NR2C2AP, WDHD1, KIFC1, MCM4, FEN1, H2AZ1, KIF11, PIM1, NEXN, SPAG5, CCDC86, TYMS, H2AC4, GNPNAT1, CKAP2L, HMMR, DIAPH3, PKMYT1, H4C9, POLE2, PYCR3, FANCG, NETO2, ITPR3, AURKB, KIF2C, BUB1B, RECQL4, KIF20A, PWP2, DEPDC1, NME1, STON1, CENPU, ESCO2, HPDL, C1orf198, CHAC2, E2F2, HJURP, NDC80, CLSPN, PRTN3, SUV39H2, AFDN
Column: mmc3.xlsx-Gene_lists-Unnamed_43

Genes (1542): LEPR, TFEC, TMEM106A, DMTF1, SLC6A8, NFATC1, LACC1, OPLAH, ANKRD28, USP14, RAB27B, MMP2, NCAM1, FBXO11, UBC, PTGIR, RCN3, PREX1, VPS9D1, FAM114A1, G6PD, NAGK, RNF145, DNAH1, PIM1, RUBCN, RASGRP3, HEBP1, JUNB, HERPUD2, ABCC1, CCL3L1, CERT1, GPR157, MXD4, FIG4, RASAL2, IL4I1, UPP1, ZNF697, SAMD8, GCNA, SIAH1, CCSER2, KMT2E, PLEKHF1, SPIRE1, WASHC2C, FDPS, PGD, NPIPB4, MAP3K8, SREBF2, TCP11L2, STX3, TBCE, GADD45G, KDM3A, MOB3C, CHD2, ADAP2, FGFR1, SERTAD1, CEP19, GLIPR2, EGR2, LRP12, FADS1, CLCN6, RASA4B, ERCC6, NAMPT, ZNF654, SPHK1, IDI1, CPEB2, CD82, CRY1, HS1BP3, MAFB, CALU, NR4A2, MMP9, KLHL22, NOTCH2NLC, TUT7, RHOC, MCTP1, APBA3, HLA-F, NFKBIE, SAMTOR, VWA5A, DGKH, DAAM1, PIM3, CPAP, CLN8, ABL2, SAT2, FOSB, TRIP10, ICAM4, PPFIBP2, CREB3, PLXDC2, ZBTB10, FABP3, MAFA, RSRP1, SRGAP2B, ADAM28, PELI2, CFLAR, FAM151B, HECA, KLF10, TNFRSF10B, FAT1, ZC3H7A, LMF1, MAFF, BMF, SGK1, GRK3, ZBTB46, ANXA5, SEMA4A, IL10RA, TP63, RGS2, IRAK2, KLF11, KDM6B, SPEN, AFDN, UBTD1, CREBBP, KATNIP, SLC43A2, ME1, PLXNB2, TIPE3, RABAC1, ITGAX, ZFP36, KCTD11, RFFL, AKT1S1, UTS2, NCOA3, S100A10, DNASE1, TRIB1, SMPD1, KLC1, NRBP2, SLC23A2, OSGIN1, UST, RNF217, WDR26, TET2, NUAK1, POLR2A, FMNL1, AGO3, MYO15B, ATP6V1B2, CASK, NPC2, PHC1, TBC1D17, CRTC1, GARIN1A, CCL24, SYT11, ACVR1, NEK8, RRAGD, CARF, PLEC, STK17A, KRCC1, RRAD, RAPGEF2, NFKBIZ, ARRDC4, BAZ2A, XIRP1, DUSP4, SPATS2, PATL2, PIK3R5, NR5A2, CCNL1, TMEM233, GPC1, ALOX5, HSD17B7, REC8, MSMO1, FOXJ2, MYO6, ARC, RAB4B, ITPRIPL2, OSBPL11, FAM20C, IRF2BPL, ACAT2, LRRFIP2, TNIP1, STX7, EHD2, BCO2, ZC3H11A, RNPC3, CASTOR2, TOM1L2, CCNG2, MCOLN3, RELB, ABHD4, NIPBL, NFKB2, ARHGEF3, UNKL, GABRR2, P2RX7, GPR137B, PAQR5, LRRC28, ISG20, KLF4, FAM177A1, ARL8B, CD14, PTPN14, TPST1, MAP3K10, WDR48, ACVR2A, IFNGR2, NFKB1, VEGFA, PLAGL1, HIVEP2, WASL, IL1R1, CD276, USP34, BBS12, PTPRC, TIPE1, LENG8, TSC22D3, TIGAR, SIGLEC14, ADAMTS10, KCNC3, GPR137, YPEL2, LILRB3, RHBDF1, SLAMF7, SERAC1, TPCN2, P2RX1, ANO8, NFKBIA, RABGEF1, DNASE2, NR1H3, SIPA1L2, TENT4A, DTX4, NLRC4, TRANK1, SYNJ2, KITLG, KLHL28, SPAG9, CTSK, BTBD8, ADPRHL1, CYP51A1, CLDND1, PDE4A, BRD10, ALAS1, LGALS2, SPPL2A, SCIN, PTPN6, CREB5, TIPARP, CSKMT, RFX2, MB21D2, CNNM4, SLC5A3, ARID5B, RIT1, LAPTM4A, ERN1, WASHC2A, S100A6, BMP2K, PPP1R15A, TMEM263, AK5, DNAJC28, TRIM2, ST3GAL6, CNTNAP1, ARAP2, DMXL2, STX16, TPSD1, NR2C2, DCAF4L1, ABHD17C, PTX3, ELOA, ACSF2, NPC1, POR, AXL, ZBTB1, PTPRJ, SPAG6, CADM1, TYMP, SMOX, STRIP2, LIMD2, MAPK11, HIVEP1, ZFAND5, GTF2IRD2, SLAMF8, KLF3, AKR1C1, TAB2, TLR8, CCDC107, LRCH1, PLEKHA8, AHR, RCOR3, EVI2A, ADAM8, TLR6, DIP2A, ENPP2, ARHGAP31, SCG5, PHF1, ZFAND3, RAP1A, RTL5, GGT7, MXD1, ZFYVE9, NPIPB15, SRD5A1, OGA, CCL4L2, IL32, SQSTM1, TEP1, CLCN5, RND1, ADAMTS14, VPS13C, HDAC6, ZSWIM6, CIITA, ARHGAP24, NPHP3, SLC41A2, GPNMB, CLMN, LFNG, ASAP1, ABTB1, PTPRE, CFAP70, OPTN, FOXO3, ST18, DENND11, HAVCR2, MYADM, HMGCR, POLR2J3, IER5L, DNM3, SRGAP1, PNPLA3, NBPF11, PCMTD1, CAPRIN2, KLHDC8B, FCHO2, ANKRD10, ADGRB1, TMBIM1, ARRDC2, CDYL2, GSAP, WWP1, SH2D3C, CD209, FBXW10B, LBH, GPATCH2L, RYBP, ZFYVE26, MTSS1, RAB8B, LRMDA, TLK1, MMP19, GNRH1, ELL2, TRIM36, CACNB4, MCL1, GBP2, SLFN5, GOLGA8K, ZMIZ2, LPP, TLR5, FLNA, SLC37A2, ADAM17, PLEKHO1, GCLM, RIPOR1, INHBA, KCNC4, DKK2, MT-ND5, PAPSS2, NF1, CBFA2T2, AFF4, SUCNR1, EMP3, BLTP1, ARID5A, PPM1M, RAPGEF1, RNASEK, MYO1E, ANXA2, AHNAK, NINJ1, ATP11C, SLC2A3, NRP2, CRYBG3, MMP14, DNAAF11, ACP5, ZMIZ1, CSTB, CCDC92, ZNF366, LATS2, PPP2R5B, S1PR2, NXF1, NBPF15, HCK, AGPAT4, SNAI1, ZNF292, BCL9L, DENND5A, ARHGAP10, DPEP2, HCAR2, FTL, CTSH, KCTD7, RIGI, ADCY6, ZFYVE1, C18orf32, SMIM29, PTGS1, GABARAP, ZBTB22, CBX7, CLSTN3, STARD5, TACC2, ORAI2, BBC3, MAP3K3, BBS9, MEI1, PIR, TMEM117, BCAS3, ANXA1, TREM1, CYTIP, ADAP1, RNF103, B3GALT4, FKBP11, PLPP1, KLHL5, KLHL6, NLRP1, ZNF688, ABTB2, FGL2, TIAM2, RGL1, SH3BP5, HLA-DMA, BTBD7, SEC61A2, CD83, MITF, NOD2, JAK2, SPIB, KANTR, DLGAP4, RICTOR, CA5B, CCL4, CD46, AHDC1, SMAD7, FAM117A, ADM, DHCR7, BAMBI, PDGFA, STARD9, TAS2R30, PLD2, ATOSB, FNIP2, HERC1, RNF213, MAN1A1, FTH1, TLR7, USP9X, RRAS, USP12, STX1A, SERPINE1, GOLGB1, ZNF655, CELSR3, CAB39L, MBNL2, ABCA5, CHI3L1, IFFO2, CD109, SLC12A4, MARF1, ZNF703, HECTD4, EDNRB, STX5, ZFP36L1, TRIO, CRIP2, RALGAPA2, CCDC57, MVP, FADS3, RNF215, ATP7A, PRH1, DDAH2, GRN, SYCP2, USP35, ABCA7, APLF, CRIM1, THBS1, SMAD3, DNAJB2, DUSP8, CDK19, FHDC1, SLC26A11, PPTC7, ARRB1, CXCL8, NRP1, OAS3, PRCP, MS4A7, GOLGA2, DRC9, ATP6V1A, ERC1, ITGAM, ZSWIM4, PAPLN, SLC31A2, MON2, MOB1B, CAST, CCDC159, ATP6V1C2, CLHC1, DYNLT3, RBM44, SRGAP2C, RCN1, RASGEF1B, HCAR3, TRIM38, CSF2RA, ATN1, CHRFAM7A, MSANTD2, NMT2, FCHSD1, SYTL2, WBP1L, GRINA, AQP1, H2AC17, KLF2, MANBA, ITGAV, MYO1G, B4GALT1, IRF1, SUMO4, DYNLT4, IFRD1, EEPD1, LPAR1, ACOT9, FBN1, NCOR2, TMEM63A, EID3, DAB2, ATP6AP2, ATOSA, GATAD2B, BIRC3, HLA-DMB, CYTH2, SGSH, CDS2, EPAS1, LRTM3, CSF2RB, DSTN, PITPNC1, PHLDA1, SLC7A7, TSC22D2, LSS, PINK1, ARMC9, FOXN3, KIF13A, ABHD8, ATP6V1H, ABCA1, PPARG, HDAC5, NOTCH2, FBXL13, DUSP22, RAB11FIP1, SLC35E2B, TNFAIP6, JAZF1, BNIP3L, WIPI1, SYNRG, ZNF641, KLHL24, CAPN2, PTGDS, PMAIP1, TPPP3, ZBTB38, GPRIN3, IER5, C9orf72, SERPINF1, SLC9A9, GARRE1, WDR45, KLF9, TMEM185A, TRAF3, TXK, CD86, EVA1B, ZBTB41, TMEM176B, STX4, NCKAP1, KDSR, PCSK6, ZC3H6, CRLF2, DDIT3, GPHN, HERC3, CEP350, CSRNP1, IL1B, SMG7, STON1, IFI16, CLIP1, PCBP1, UBAP1L, CCDC17, UBE2H, SWT1, NFKBID, GSDMB, C1orf21, IL6ST, ZCCHC2, EP400, CYTH4, TP53INP1, VPS13D, DAPP1, VIM, HEG1, ABCD4, LILRB4, ICAM1, ADAMDEC1, WNT2B, TP53I3, YPEL5, VPS8, MAPK8IP3, HMBOX1, DTNBP1, SASH1, PNPLA8, MCOLN1, SIK3, RIN3, STXBP5, EPHX1, HMOX1, EVI5L, DUSP10, CD99, ID1, MAP1LC3A, IRF2, IRF7, PLK3, HES1, PSTPIP2, MAP4K3, SLC4A8, ARHGEF12, SMG1, HIVEP3, FCAR, IL24, IFIH1, BCL2A1, ARL6IP5, P2RX4, LPIN2, PNISR, GPR35, C17orf107, CPEB3, FBXO32, ATF5, RENBP, ARID3B, C3orf62, CHST7, TOP6BL, KLF7, TNF, HINT3, ENO2, F3, SLAMF1, REPS2, SPP1, TTLL4, ZBTB20, ANKRD12, APOLD1, RASSF4, TRPM4, TANK, SRC, MAP3K2, DIXDC1, TM6SF1, WDR19, CYRIA, SSBP2, ABHD6, COL7A1, PILRA, VAMP4, PHLDA2, RNF130, ANKRD36B, TWSG1, CYBRD1, CDKN1A, BCL6, UBR4, BICRA, ST8SIA6, PSAP, GTF2IRD2B, APBB3, PLK2, SLC17A5, KIF1B, KIAA1614, SLC38A2, ACER3, AKR1C2, CSF1R, ZNF699, C3, FLACC1, RARG, FOS, LY96, POU2F2, MSC, TNFAIP2, IL7R, PLAUR, AZIN2, TSHZ3, BIN1, FNIP1, CAMSAP2, TTC21A, VWF, PABIR3, MS4A14, ACAD11, MAP3K12, TNFSF9, SPMIP4, NTN1, SERPINI1, CELSR1, ITGA6, CCDC191, REL, IL4R, EIF1, VMP1, PHF21A, ANKRD36C, UBALD2, RIPK2, PDGFC, PLXNA3, CYTH3, CDC42BPB, ABCC2, ZCWPW1, PLBD2, HIPK2, BEST1, IGFLR1, LRP10, ZNF165, TBXAS1, TRPV2, ARAP1, C3AR1, CDHR1, CTSS, SEMA6B, NPEPPS, GPX4, BMPR2, CLK4, TKT, IFI30, MRTFB, RGS1, WASHC4, CCDC82, PMFBP1, IL21R, BCL3, KMT2D, ARHGAP21, PHETA1, FCGRT, SYNE1, PMEPA1, NFAT5, UBE2V1, RBM47, STX11, CAPG, TAPT1, DNAAF9, CALCOCO1, SPACA6, C11orf68, AGER, KHNYN, EPHB3, WBP2, SOCS3, RFX3, LGALS3, STXBP1, PLEKHA1, GPR183, NQO2, TESK1, HOXA3, ADCY4, DUSP1, MARK4, CSPG4, ZNF846, MAPK13, MAST2, KYNU, NDST1, CIMAP1B, SUSD6, ZFHX3, IL3RA, MTMR3, EGR1, GDI1, CLIP4, PLEKHM1, CCDC93, SMIM14, ITGB5, RRAGC, HEATR5B, CXCL2, SLC7A11, KIFC3, ZMAT1, EXT1, ITPR2, MIEF2, SON, FCGR2B, PIK3IP1, NECAP1, PLD1, INSIG1, NOL3, RNF144B, ATP6AP1, SH3PXD2B, PDE4DIP, CPEB4, ZBTB49, PCNX1, SLCO4C1, PLEKHM2, HCN3, MALT1, SLCO3A1, ARL4A, KDM7A, SECISBP2L, INO80D, TOB1, LRRC39, DAPK1, SLC15A3, NAB2, MRAS, PI4K2A, CBLB, LONRF1, UAP1L1, MYO9B, EHBP1L1, HBP1, ERO1B, ATP2C1, LMBR1L, WWC2, CHST2, PEAK1, ULK1, ZKSCAN8, NBEAL1, IRF9, DORIP1, LRRK1, ZCWPW2, HYPK, CCNYL1, ZSWIM8, FGR, EPB41L2, NEU1, LPXN, COL24A1, SC5D, WWC3, SNX33, SLITRK4, TBX19, TBC1D12, LITAF, CD70, SLC2A6, SERPINE2, ZNF564, BACH1, HEXIM1, GPR68, RGS3, SSH1, CD58, NUMB, TPBG, USP49, SOCS1, CTSO, DMPK, HSPB7, GAB1, TBC1D2, PCGF5, TNFRSF9, NFATC2, PSEN2, FBRS, MPP7, EVI5, PHACTR1, PHLDA3, BAIAP2, MAP3K14, ZBTB4, ASB2, RERE, ARMC2, OGT, LILRA6, NHSL1, DUSP5, TRRAP, PTPN12, HUWE1, TBC1D4, SCD, VAMP1, TSC1, FOXO1, ZNF267, FILIP1L, C17orf67, TFE3, ADORA2B, ZNF277, TRIM3, PRKAG2, GAS2L1, ARFGAP3, FBXO48, RASD1, LRP1, RFX7, LRRC69, ZER1, TSGA10, HELZ2, BCORL1, DCUN1D3, GADD45B, PDE4B, ALS2, MAML2, SAT1, CD44, MYO1C, JUND, DAGLA, CSF1, BICD1, C5AR1, ANTXR2, FAM229A, IGF2R, MBD5, MAP1LC3B, RHEBL1, FCER2, DPYSL2, JAML, SNX8, MTUS1, POU5F2, IQSEC1, SNX25, ARHGAP26, RIN2, WDR49, L1CAM, ARHGAP42, PCDHGC3, DENND4C, SOS2, ZFYVE16, BRI3, TRIM25, PLEKHO2, CCRL2, LYN, JUN, VASH1, PFKFB2, CCDC146, EMP2, TRIP4, CCDC30, AKR1C3, TUBA1A, UBXN7, FLOT1, GMPR, YPEL3, CTSD, ZNF836, ASAH1, IGIP, SLC38A6, PRXL2A, AVPI1, AP1S2, BMAL1, TMEM63B, SQLE, GSTM2, PNRC1, FNDC3B, SCG2, TMEM51, SERPINI2, TNFRSF4, JUP, PDE1B, ZNF862, TOR3A, RPS6KA5, MAFG, SH2B3, H2AC7, ADAMTS2, UPB1, PFKFB4, TRIM16, ASH1L, DIAPH2, TM7SF2, KDM4B, DPYSL3, ABCA10, EGR3, IDS, AVIL, TTYH3, CRISPLD2, MELTF, CLIP2, SLC67A1, WHR1, PELI1, GPRC5C, MGAT4B, CYP2S1, LDLRAD4, MVK, CARD19, TRAF1, NDUFV2, SSC5D, STAT2, RABGAP1, DNMBP, SEC14L1, PTAFR, GAS2L3, PLIN2, WDR11, SUPT3H, KLF12, RAB5B, WAC, DRAM1, NIPA1, GABARAPL1, CYP1B1, ZFC3H1, PCLO, CDK18, ZC3H12A, SKIL, GPS2, ARID4A, NBPF10, TBC1D9, SPSB3, HTR7, ADGRE2, CLK1, APOE, AHRR, C2orf92, NBPF26, KREMEN1, JHY, PPIF, NBPF14, BSDC1, CREBRF, MYOF, CCL2, ADGRE5, TNFSF14, EZH1, TRIM23, AMPD3, NCOA7, DST, NQO1, KCNQ3, EFCAB12, SGMS1, COL9A2, HMGCS1, ATG9A, LACTB, SGTB, BHLHE40, NEDD9, WDFY3, PAQR8, RAB11FIP4, METRNL, ERBIN, CRIP1, IL27RA, MARCKS, TLR1, CTTNBP2NL, ANKRA2, SMG6, CIC, SPON2, SLC12A7, SIGLEC6, FLCN, MGAT4A, SLC44A2, MINAR1, STK40, PANK3, SLC25A43, NCF1, HTRA3, ARL15, MAP2K3, SLC27A1, ALOX12, NCOA1, TYW1B, NCKAP5L, SH3TC1, NAB1, ATP2B1, NAA80, CEBPB, PLEKHH3, THEMIS2, KIAA0513, USP53, LDLR, CALHM2, AGAP9, CYP27A1, UTY, AMY2B, ATP9B, TRIM52, CC2D1B, KDM6A, SNN, SERINC5, PTGER4, PEA15, SLC9A1, MVD, ARL4C, LHFPL2, RGCC, KANSL1L, NBPF1, FAM50A, ACVRL1, LYSET, UGCG, GSN, ABCA6, ANKRD18B, SGMS2, BTG2, MTHFR, ZC3H12C, RALA, ETS2, CXCL10, SLC30A1, PRDM1, TESK2, APOC1, PCCA, CFP, ZFYVE28, RAP2A, DSTYK, SOX13, CUX1, CAMK1D, TMOD2, CNNM2, DSC2, ABCB4, TGFBR1, KCNE1, EGLN3, CSGALNACT2, LPIN1, UBL3, LONRF3, CYLD, PLA2G4C, CAMK2D, PPARD, MUC1, TSC22D1, TMEM87B, CD36, ZMAT3, MARCHF2, CLCN4, PTGS2, NAV1, FBXO30, ATXN1, RAPH1, DLL1, NATD1, NBPF20, DNHD1, AGRN, GAS7, SNX29, LPAR5, ATP10A, ANKDD1A, FZD7, ARHGAP44, HABP4, ARHGEF10L, SLC12A6, NID1, KLF6, LMNA, RHOQ, CCL3, LCOR, RABGAP1L, RSPH3, FADS2, ZNF704, JAK3, FMNL3, KBTBD2, CYTH1, ACSS2, NCF2, FER, ZBTB43, CEMIP2, FBXL20, RPS6KC1, RNF19B, SLC12A8, FSD1L, TBC1D10A, UVRAG, TFEB, CDH24, TXNRD1, PLA2G7, GDF11, SLC6A6, DOCK11, CTNS, ZSCAN30, CEP170B, SDC3, KCNE3, VEGFB, INPP5F, RPS6KA2, MTMR10, LTB, OTUD1, ATP6V0A1, DMXL1, ZMYM5, RHOB, DDIT4, TCF7L2, AKT3, EMP1, NFE2L2, ANKRD33B, ARL4D, SDC4, TNFRSF14, GOLGA8H, TNFAIP3, SBF2, ATG14, IER2, DENND4A, ENG, NHSL3, SH3GLB1, AKIRIN2, ZNF318, ZNF814, STARD13, NEK11, TICAM1, IFT20, H1-0, NMRK1, PIP5K1C, NFE2L3, PTPDC1, SNX9, CCNK, IGSF6, FCER1G, TP53INP2, SHTN1, FERMT3, MAD1L1, GCLC, KMT2C, SLC45A3, ICA1, IL13RA1, TYK2, SDCBP, TG, TOM1, RASGRF1, FCGR2C, PIP5K1B, PGM2L1, NBPF12, PKIG, PLEKHM3, BTBD19, CTDSP2, STARD4, THBS3, DUSP16, ST3GAL2, NABP1, GHRL, LCORL, TTC28, SLC11A2, ANXA4, SYNJ1, EPG5, CD9, METTL25B, CTSB, ARHGEF11, SHFL, ZCCHC14, DNAJB4, ARL8A, NR4A1, ATF3, MGLL, IER3, TPSB2, WDPCP, ACSL1, IFNAR1, TIMP2, TJP2, FRY, VPS13B, CAMKV, SULF2, IL18BP, NGEF
Column: mmc3.xlsx-Gene_lists-Unnamed_45

Paper: PMC11024925 (part 4 of 7)
